Gene lists read by software from the paper's tables and supplementary files (Rummagene). Names were converted to human gene symbols, whatever the organism studied; row order is not kept.

Genes (8): TGFB3, BMP2, TGFB1, SMURF2, LTBP2, SLC20A1, CDK9, ACVR1
Column: 13353_2024_Article_869.nxml-Table_1-Characteristics

Paper: PMC11762210
